Paper: PMC12303079
Source: Rummagene, which extracts columns of genes from supplementary tables. Genes are given as human symbols even where the study used another organism, and not in the table's order.

Column: main.nxml-Table_2-Item
Genes (8): KRT1, KRT10, KRT14, KRT3, KRT4, KRT5, KRT7, KRT9
